Paper: PMC7694439
Gene lists read by software from the paper's tables and supplementary files (Rummagene). Names were converted to human gene symbols, whatever the organism studied; row order is not kept.

Column: 13287_2020_1983_MOESM5_ESM.xlsx-Table_S5_differentially_express-name
Caption: However, the endogenous OCT**4**  Additional file 5: Table S4. Differentially expressed genes between IRF-1 overexpression and control cells
Genes (2238): AMFR, NEUROG1, HOMER2, MBP, ARHGAP45, PLAT, HECA, TACR1, RNF157, TMC8, ABLIM1, JUP, UNC13A, PLXNC1, ITGA8, PDE3B, TRPS1, INAVA, FKBP10, HECW1, COL6A2, SHC3, SH3GLB1, SLC7A8, AURKC, LAMB4, PMEPA1, L3MBTL3, PLCB1, SELENOP, CDC42EP2, TJP3, GREB1L, SLC5A4, INSC, HSPB1, MAT2B, ARK2C, ALDOB, CMTM8, THBD, PHACTR1, SLC16A9, SLC6A15, MGAT4D, ONECUT2, F2RL1, TERT, CRIP2, TMPRSS7, RAB6B, STT3B, LIFR, PCSK6, SP8, NECTIN3, PLXNB2, ACP4, DMTN, SORCS1, FAM177A1, PCDH15, ZNF606, CATIP, ELOVL7, EMB, SHISA3, NRP1, SLC5A7, CAST, ESR2, GIPR, SLC6A3, PPL, SLC6A1, KIT, TENM4, PROSER2, NMNAT3, SPACA6, SLC7A3, FLRT1, SACK1G, LRFN3, PLEKHF1, GHR, NR4A1, PTPRR, VRK3, ZBED1, PPFIA4, TAP1, RGS8, RNF207, GPRIN1, NR2F1, PLCD3, ZBTB47, SCRT1, C1QTNF12, TENT5B, CPAMD8, CRABP2, MICAL1, TTLL12, NT5DC1, GPRIN3, KIF19, B4GALNT3, VASN, TBX2, HSBP1L1, TRPM4, AHNAK, PLD1, NAV2, LRRK1, LRRC4, WNT10B, ACTC1, TSPO2, NMI, NLRC3, KANK1, RBFOX1, QSOX1, ODAD1, ZKSCAN2, HYAL1, ARHGEF26, RIPPLY2, SLC15A3, TGFA, COLEC12, TTLL7, ADCY5, PRKCH, EHD2, SOCS1, PELI3, KCNK12, CFLAR, SLIT1, PDXP, ETFBKMT, ACVRL1, IGDCC3, TRIM13, KCNJ14, MAOA, TRIM4, ERAP1, YBX2, LONRF3, CALD1, HOATZ, C12orf57, HHIP, CCN2, C11orf86, CACNA2D3, NME1, OTOA, HOXD8, TGFB1I1, ALCAM, SCARF2, NSUN7, GABRQ, OTULINL, TLN2, PDE9A, CD70, ABCA13, HOXD3, SP7, KRT5, FRMPD3, GBP2, SH3GL2, SYBU, SDHAF3, MBNL3, SALL1, IRAG2, HEY1, HSF4, FEZF1, DOK6, COL1A2, CLCN2, CCNO, GAS6, BTBD8, SMOX, TNS2, PSD, ZFPM2, METRNL, TIPARP, IL27RA, RETREG1, PPP2R2B, SHOX2, NDRG2, ISG15, THPO, FAM81A, ELMOD1, GNAS, SATB1, GPR162, NEURL1B, RXRG, CA3, PRELID2, TMEM268, CAMK4, PLEKHG3, SQSTM1, CD151, PYGB, CHGA, PWWP3B, ZNF75D, TMEM59L, IL13RA1, MRC2, QPCT, APBA2, C1QTNF2, TNNT1, PKHD1L1, RARA, TRIM36, DNAH11, CFAP184, LRRC4C, ADAMTS14, CELSR3, ROBO2, IRAK2, MAST2, ADCY6, SDC4, NTRK3, TEK, CMAS, MAP7, MAGI3, PID1, COLEC11, DEFB1, CHRNB2, HLA-DOB, TSEN34, PRXL2A, CHODL, TBX3, PLEKHG1, CAMTA2, CACNA1A, ABCA1, PGAP4, GPD2, GXYLT2, FADS6, SALL3, CAPN5, SULT1A3, GAS2, GDF15, SH2D2A, JAKMIP3, ZYX, COL4A5, CRABP1, KRTDAP, RASSF8, APOE, PTPN5, BACH1, LIMK1, FUT4, COL7A1, GBX2, SNAP91, KCNH7, ISYNA1, SLC19A3, SMTN, EPHA3, CYP26A1, GCH1, PC, CYP27B1, SULT4A1, TPM4, FAM78B, LITAF, UVRAG, SIX2, PDE2A, C12orf75, PTX3, CCL2, PELI1, TGM2, LGALS1, ZNF185, SNX21, HOXA7, CD109, LAMB2, MAPK13, SLC22A15, GRIP2, LASP1, PLEKHA4, USP18, CXCL2, FBLIM1, FGFR1, OPTN, STAC, ADGRV1, VAMP8, BPIFB6, TAS1R1, NHSL3, KRT8, OLIG3, PDLIM7, ECRG4, NFATC4, BSN, ADGRB2, LPP, NPC2, ZNF71, NDN, MPPED1, PLSCR4, IL4R, BCL11B, PTH1R, PSMB9, GNG3, SEMA3F, HOOK1, SYNPO, PTGS1, TTC39A, LAMB1, BCAS4, BAMBI, PLXNB3, EFNA1, PRKCQ, MSRB3, MPZ, NTN1, SLC40A1, ELAPOR1, GRM7, HS3ST4, PLD2, BCL2L1, EFNA5, LEF1, GPM6A, TBX5, DCLK1, OSCAR, OTUD1, NLGN3, GFRA3, CD248, DLG4, ESRRG, UNC45B, ZNF264, PPM1K, SIAE, MXI1, PXN, PLAUR, RPRML, UST, SHC1, NPAS3, HES4, MAPK15, ZNF501, HERC6, DGKG, SYT12, POU4F3, ST6GALNAC5, CA12, TMEM229B, KCNN3, SLIT3, RAB11FIP4, TRAK1, SCIN, ADGRG6, CADPS2, PHLDB1, ZSCAN12, CEP15, GPRC5A, ACTR3B, NPR2, DNAI2, SOX8, CRTAP, CDH1, SMPD3, RENBP, EBF2, IRF5, HELT, NUP210, COL5A2, BCL2L11, CACNG4, ELAVL2, MPPED2, PDE10A, PGBD5, GLS2, NPTXR, ATOSA, ITPRIPL2, ADCYAP1R1, KRABD2, ZFP92, WDR17, PLXNA3, ZNF613, WNT2, CNKSR2, RXFP1, CPNE8, MREG, TES, ETV1, ZSCAN31, TLR6, OSBPL10, DUSP16, ABHD14B, CORO1B, CPLX1, NID1, UBE2L6, DACH1, TEAD4, FLI1, SLC4A4, NACC2, LMLN, BMAL1, TRIM5, RAB3A, GDF6, PCDHB6, RASGRP1, ONECUT1, PRPH, NICOL1, CYP4B1, EML2, CRADD, PANX2, NFE2L3, CNN2, FANK1, KEL, INPP4B, L1CAM, NLRC5, WWP1, TNFSF9, WNT1, SUSD2, LHX6, MEST, TBX15, ZNF555, RND2, ARID3C, HLF, MIP, TIE1, NUAK1, PROK2, KCNK2, PXDN, TEAD2, HRK, STARD13, ZNF385C, CD200, FAHD1, LAYN, SLCO2A1, HS6ST1, PHF19, CHRNA1, SLC6A11, KIF17, EPHB1, MAN1C1, TMEM35A, ZNF12, NTRK2, RIMS4, TNFRSF19, ANKRD13B, LGALS3BP, MYT1, RIPOR2, IRS2, INPP4A, VASH1, SLC23A2, EGFR, LMOD1, IGSF3, RTKN, PADI2, ZBTB38, ANKRD29, ERAP2, TTYH2, JDP2, TIMP2, LRRTM1, CDK18, KHDRBS3, NKX2-4, GSN, FERMT2, GDAP1, ARID5B, PROKR2, GSTP1, DDX60, MN1, NEUROD4, SLC18B1, ARNT2, WIPF1, TNFAIP2, CABLES1, ULBP1, FNBP1, TMEM158, ZNF550, KIF26A, GPR45, DNAJB13, SMOC1, KANK2, HES6, ZNF582, LMX1A, SOX6, BMP6, DACT1, SEC11C, DDX31, TMEM51, SLC66A3, GJB3, RAB32, DLX1, MDFIC, DENND11, CORO1A, LOXL1, NIBAN2, SLC39A6, NOTCH1, NRCAM, NKX2-8, XK, SLC4A3, NIM1K, GATM, AJUBA, GPR37, RASSF10, HYI, RGS14, RBPMS, CDA, UNC13D, VGLL2, NTM, PCDHGB6, TRIB2, MTCL2, SMO, KCNQ1, PRRX1, POR, FOXD1, NALF2, AEBP1, HMGCS1, TLE1, LTBP4, NLRP12, EPHA7, FRZB, RAB39A, SERINC5, LIPG, TMEM164, TIPE3, EFEMP1, SYTL4, CX3CL1, SOD3, RASL11B, IRF2BPL, NFIB, TRAF5, C20orf96, ZBED3, NKAIN3, LYPD6, SPRY2, ASAP3, SLC29A4, BICDL1, POFUT3, HACD4, GLRB, FADS3, SYNC, ZBTB44, MME, TCIM, STEAP3, MTCL1, NT5M, SAMD9, ARL9, ABO, HPGD, COLGALT1, TNFRSF17, TSEN2, TBC1D10C, TMEM132D, CHD5, PLXNA4, CLIP4, NOTCH3, PPT1, ARHGAP28, DCAKD, RAB33A, NDST3, CPXM1, PROX1, SCRN3, CDKL2, BCAM, CACNB3, ZNF385A, LURAP1, TNFRSF12A, CYP2R1, GPX1, NKX6-1, KIF21B, SHROOM1, SLC2A4, SLC6A17, ACTA1, ADGRD1, SATB2, SCD5, DHCR7, MYC, ITGA1, SLC2A4RG, NCALD, CARHSP1, PTPN21, BAALC, CAVIN1, RIMBP2, F2R, GNAI1, PAPPA, SLITRK4, DOCK5, ADORA2A, KRT14, SGK1, TFAP4, GEMIN5, APLP1, UACA, SYT1, PARM1, S100A10, FAR2, NDRG1, TMEM163, S100A6, VIT, ZNF135, PLEC, BTBD17, CRACR2A, PROM1, BARD1, MCF2, CACHD1, E2F7, HFE, SLC30A2, MCTP2, CORO6, MLPH, PRKCZ, ZNF671, POU3F1, CLMP, LOXL3, PTK7, WARS1, WNT3, KLHL13, ANXA5, OCLN, SSH1, WDR49, TEX15, DTX3L, DBN1, SP5, TAL1, LRRC4B, JAM2, ACOT11, FBXO17, ARFGEF3, MYB, PARD3B, EFEMP2, NBN, HHEX, GSDME, DCHS1, FOLR2, LMNA, TEAD3, PCBD1, PPM1L, CKB, ZNF251, GCM2, CHST11, PIWIL4, MYOF, MAFA, KLRG2, ACACB, SIPA1, SLC35G2, SLC31A2, LGI3, PLAC9, OBSL1, RGS7, ADA2, EDIL3, LRFN5, PCDH10, WNT11, PRICKLE1, SMAD7, PIP4P2, NXPH4, LYSMD2, TMCC3, RND1, SLC1A6, HPCA, KCNK1, DLC1, PGM1, SCUBE3, AVIL, TRAM2, PCSK1N, PYCR1, ZNF26, NMNAT2, USP38, LDB2, TRIM7, CDC14A, SSPN, DPYSL4, MTTP, TSGA10, RPS6KA2, MYO1C, PLXDC1, CTSC, RERGL, AHDC1, PCDH9, PITHD1, PSD3, ZIC4, ANXA1, CPLX2, KCNJ5, SELENOH, RGMA, VWDE, GCKR, SLC12A7, SLC25A24, HOXD13, KCNAB1, ME3, SCN3B, RALGAPA2, MCOLN2, KCNJ4, EGLN1, NRP2, CRMP1, HEPACAM2, BARHL2, S100A4, GABRE, TMEM132E, ALDH1L2, KCND1, TFPI2, MANEAL, BAIAP2L1, NEGR1, EMILIN2, NLRX1, SEMA3D, DCC, APELA, CNTFR, BCAR3, SLC2A13, LMO3, ESRRB, METTL21A, TGFBR3, BMP7, KLHDC1, CLDN4, COL11A2, MOCOS, JAKMIP2, BEX5, EFS, TBC1D9B, WNT7A, AIF1, NPR1, TP53INP2, HAPLN3, GRIFIN, PLA2G12B, PARP14, IL1RAP, GALNT15, ISX, MGST3, TLR1, ANO5, ADRA1D, MLLT6, DAB1, NR2F2, MX1, CBLN1, TSC22D3, NDP, MAGI2, TIMP3, C1QL4, SP6, IFI35, ACSM4, STMN3, TLX3, ENOSF1, GFOD2, NRAP, CASTOR1, PIR, TGM1, IL1R1, ANPEP, LRRN2, TRPC4, RCSD1, MBOAT1, ADAMTSL1, SOX13, SCRN1, AXIN2, LIPT2, PDGFB, RXRA, ADAMTS19, FHL3, FZD7, SEZ6L, CH25H, FREM2, RBAK, KCNC2, MYO1G, AFF2, SNTB1, TPD52L1, CYB5A, DNER, PLEKHH3, LRRC3, USH1G, SKIL, NPY1R, ETNPPL, GPR153, EEF2K, GAL3ST1, CCR8, TRIM2, GJA1, MTMR4, FLVCR2, ANKH, SLC27A3, RNF125, GAS7, MEIOB, PLA2G4A, PRTG, PPFIA2, PGM3, GRP, TLR3, FCGRT, PDZD4, GDPD2, HTRA4, PKP2, FSD1, GABRG2, ITGA11, CALB2, FNDC3B, UNC5B, LRP4, THSD7A, EEIG2, SEZ6L2, LOXL2, PPP2R3B, MLKL, RASGRF2, GMDS, S1PR2, SELL, MYRFL, ANKRD22, MAP3K15, SMAD1, ADGRG5, CADM3, TRIP6, ORAI3, FAM53B, OSMR, ARSG, CUX2, CDC42BPG, SLC48A1, PAH, LYNX1, POU2F2, HRC, FLRT3, UPK1B, PIK3R6, SLC27A6, ADGRG1, ALDH2, TMEM200A, VSTM2L, CCDC136, ARHGEF25, TFAP2B, MFAP3L, C3orf80, LCP1, CLDN9, LYN, ETS2, PAX7, HCN4, RBMS3, CDH2, ATXN7L1, HS3ST2, PRRG3, ARSD, PACSIN1, BEND4, PFKFB2, RGS17, INSL6, THEM6, LIMCH1, AKT3, BHLHE41, NKD2, ARHGAP29, CFAP45, LOXL4, KIRREL3, CITED1, TBCCD1, FLVCR1, C5AR1, HS3ST5, TEX264, OCA2, FBXL2, GRIA2, RNF182, TSGA10IP, TNFSF12, EPHX2, HCRTR2, PERP, PSMB10, GFOD1, CLIC2, SNX15, B2M, TIMP1, IER3, MCUR1, STOML1, TUFT1, RGCC, ADAT2, PHF1, SH3RF2, AGER, ANKRD33B, ESRP1, IL12RB2, LPIN1, CHRD, SLC50A1, CXCR4, SERTAD1, DLGAP1, ABCA9, GDAP1L1, NECTIN2, CCM2L, LSM11, COL8A1, NPR3, ECI2, SEMA4D, YDJC, C1orf115, FAM184B, ABHD17B, CAND2, DDR1, NPFFR1, LRCH1, ADGRA2, CLCN4, TUBB3, GRIK5, ISL1, GPR160, CCDC8, WFDC2, STMN4, SLC30A10, PLEKHG5, ANTXR1, OLFML2B, SAMHD1, NODAL, FBLN7, GLCCI1, ACSL5, TCF7, BGN, NPAS1, KHDRBS2, MTUS1, LRRTM3, CACNA1I, KCNC4, MSN, EPHX1, SERTM1, DIRAS3, MAOB, LATS2, RASL10B, SLC30A4, KDM1B, DOK5, NR0B1, LEPR, SDK2, LMO7, SNAP25, CDH24, DLL1, COL18A1, DENND1C, KCNMA1, CPA1, LRFN1, FOXH1, CITED2, TMEFF2, CSPG5, ACKR1, MARK1, GALNT7, STK32C, TRIM67, ANGPTL2, LHFPL2, FEZF2, LRRC32, CR2, RSPO2, LPIN2, PLBD1, TMEM63B, NPNT, ICAM5, RUNX1T1, MXRA7, TRIM38, RUSC2, TNFSF11, SGMS1, LRP1, SERPING1, TRIM3, FGF13, ZFP36L1, ATOH8, SEMA4A, ACSF2, DTX3, NFE2L2, MELTF, RADX, PTGER4, ENOX1, SYT5, TOX3, SIM1, FAM20C, TTBK2, SERPINB6, CSDC2, RBM38, IGFBP6, TPM2, NDNF, MAL2, KLHL23, PARP12, ZNF23, MYLK, RGS2, RRAS, LLGL2, PGPEP1L, PSAP, EML5, ARHGAP20, TMEM150C, ATP8B4, JAK1, NKD1, DES, MDGA1, ARSL, THSD1, PTPRE, DAB2IP, PRR7, LPGAT1, RIN1, PAWR, MMP25, RNF122, CDH18, GABRB3, TMC6, ZNF473, JAG2, MTSS1, FAM185A, FOXI3, KLHL30, THBS1, GAS2L1, MYLK2, IGSF1, HSD17B6, HSPG2, PIP5KL1, HDAC7, LPAR2, NAP1L5, TNFRSF1B, NPHS1, ERBB2, ROBO1, CYP4V2, FOXO4, EMP3, ATOSB, HOXA3, CYP2S1, KCNB2, PANK1, VWA7, PREX1, EPHA8, EVA1B, KCTD12, TLR10, PHLDA1, TENT5A, PDGFA, HUS1, ST6GAL2, TBKBP1, ADAMTS17, IER5L, GRHL1, TUBB4A, NCK2, ANK1, GRIK2, NQO1, CCBE1, ST8SIA2, S100A11, SYNJ2, SGK3, UQCC6, MFAP5, APCDD1L, TP73, CACNA1G, SOBP, CERS6, LNX1, ESM1, PNMA2, SFXN5, EFNB3, DNAJC22, CTSB, MGAM2, GFRA2, TGFBI, SLC25A40, SEMA4C, PLEKHH1, TECPR1, SEMA5B, PLCE1, LHX2, MYRF, LHX1, CREBL2, ST8SIA5, CACNG5, CPT1B, DCN, FGFR3, ISLR, MAD2L2, NKX2-2, F2, IL16, PCDHGB1, GNAL, ADORA1, SELENBP1, PDGFD, ID4, ERRFI1, AMPH, DNMT3A, C2CD2, ST8SIA1, COL12A1, TAMALIN, SHISA4, CASZ1, ACBD4, CHRM3, PCED1B, TRIM71, SPARC, MAFB, RASL10A, DHRS4, PLCXD3, FGF11, MFRP, CDS1, CSRP3, ZNF568, CAV1, STK38L, PUS1, MGAT3, TMBIM1, GNAO1, COQ8A, SOX1, ADAMTS9, BTG2, B3GNT7, COBLL1, INA, PAX9, SELENOM, ZBTB42, C8orf34, APOA1, HGF, ERN1, NYAP1, ZNF383, LRRIQ1, ABCA12, STON2, DCHS2, KIFC2, CD38, BCORL1, ADORA2B, HBQ1, IFITM3, NENF, SIX3, RGS4, PDLIM1, SCG3, SPON2, CDC25B, IGFALS, SV2C, DDAH2, RFLNA, WWC2, ADCY3, CNN1, SOX11, DBH, TPM1, ID3, ASS1, CD9, DENND3, MRAS, PNPLA2, TRPM2, BMP1, PLPPR1, LIMK2, SAMD13, SMPD1, LRRC8C, UNC5C, STAT3, CST3, TFAP2A, YPEL3, TICAM2, DYRK1B, RUNX1, SCARA3, CCDC80, CAPN2, BEST2, MLXIP, SNCAIP, PRDM16, VSTM4, CASKIN1, ZNF449, C14orf132, SLC29A3, CTSZ, CDC42EP3, LDLRAP1, RASGEF1B, PRDM1, UPP1, LRRC38, MRAP2, H1-0, KCNQ2, ACVR1C, SLC25A28, C1QL2, CLSTN2, OGFR, CEP85L, DCXR, DDC, IRS4, PEAR1, ADSS1, PCSK2, SLC7A11, TBX18, CAMKK1, ZNF234, GUCY1A1, FGF16, ITGB2, ESYT1, SPTBN2, SCML4, IKZF2, PLAC8, SPNS2, MCF2L, EMP2, FLRT2, PITPNM1, DGKA, SLC37A1, INAFM2, PARP9, NSG1, RELT, THRB, TMEM171, SCN4A, CACFD1, VLDLR, WT1, CNTN4, WNK2, STAT6, KIF5A, RIPOR1, DLK1, BAZ1A, POU3F3, BARX1, TNP2, TOX2, ADAM8, TOM1L2, GPR83, PSORS1C2, WDR91, USP43, CLU, GPRC5C, EPSTI1, GREM1, ZNF70, CXXC5, EML1, TIRAP, PDGFRB, GAD2, ZNF283, NPBWR1, MAMLD1, POU4F2, PROK1, TNNC1, NTSR2, CCK, CPE, AHCYL2, CDK6, MAP7D2, DAB2, MAF, SPON1, CYBRD1, LTBR, TMEM121, ZNF684, GRM3, DPYSL5, CREB3L1, PGGHG, EIF2AK2, SRGAP3, UNCX, PRSS23, AUH, NEBL, ALDH1L1, EPHB4, ADAMTS20, PTPRZ1, LRFN2, LIN28A, RHBDF2, SNX24, COPZ2, TYRO3, NR4A3, UNC119, ZNF577, HMCN1, FAM124A, ARHGAP23, SIGLEC1, DSEL, MINAR1, DGKI, FABP5, PALM, MRO, FBLN2, ACAP1, CNNM1, LMCD1, WTIP, AGRN, PAQR8, NFIA, RBKS, SCARA5, CPZ, RNF144A, EFR3B, PMP22, TMEM140, P3H3, PCOLCE, TBC1D1, DAPK3, ARRDC2, WFIKKN1, SYP, ZNF10, RNASEL, GPR50, ST8SIA6, ANXA4, PIK3C2A, ELAVL3, CDK5R1, LNPEP, CLDN6, GULP1, LYPD1, EPHA2, GEM, ACKR3, ALOXE3, SYT13, VGLL3, TSPAN18, LBX1, FGFR4, AQP3, ARHGAP27, PCDH17, HCK, CACNA1E, JAK3, DUSP10, ST3GAL1, NR3C2, KCNA4, RCAN1, ARHGAP36, IFIT2, ID2, MITF, DNM3, SLC9A7, CACNB4, SP110, LIPE, FLOT2, THSD4, COL16A1, RARG, ACOXL, DLK2, MEGF9, GLIPR2, ANTXR2, RPS6KA5, PSEN2, MACROH2A2, KLHDC8B, SCAMP1, PAK5, TNFSF13B, HUNK, LGR5, FOSL2, TMEM63A, WASF3, MICALL2, ZNF329, KSR2, RBM46, CRACDL, NIPAL2, GPT2, DOCK10, CPA5, CNTN2, TRHDE, PTTG1IP, HCN1, PIP5K1B, TRO, WNT9A, ZDHHC14, IFIT1, SEMA6C, NR3C1, CYP46A1, CCDC9B, TEC, ITGA4, PTPN22, BHLHE22, FHOD1, IRF1, EML3, CIITA, MAPK11, ARAP3, CHST14, KIAA0408, FAAH, DLGAP3, OPCML, PRR5L, DENND2A, ARMCX1, TIFA, DDIT4L, INSM1, FIGNL2, TMEM131L, SSC5D, SLC22A23, SRRM4, RGS10, NEUROG2, LBH, TCIRG1, KAT2B, ZNF227, CMTM5, NXNL2, RESF1, ZNF467, PLXNA2, ABR, SLC24A2, OLFML2A, TTC21B, RASA3, ADAM33, OSGIN2, FZD2, ATXN1, FRAS1, CCDC177, PTPRD, KCTD17, TBC1D30, BATF, RBM20, ATP8B3, PSMB8, UNC93B1, FAM222A, ZBTB46, GNAZ, IFI30, TSPAN4, TRABD2B, PCDHGA2, AGPAT3, SEMA5A, KIRREL1, BATF3, TMEM47, CPNE2, RHBDL2, GDA, GPSM1, GLB1, FGFBP3, SACS, WNT7B, TRIM21, MFNG, JADE2, IFIH1, FOXC2, ST18, ITGA3, MAPK8IP2, CPT1A, NHERF1, DDAH1, CYGB, HEPH, MXRA8, NFIL3, CMPK2, FTL, ANGPT1, ARL4D, BMP5, CYBA, OTOF, NAPEPLD, CHST1, EGLN3, GABRA5, RAMP1, DCAF6, USP53, BTBD6, CRISPLD1, AKAP1, FOXJ1, CBX2, RORB, MSI1, PAG1, PRDM8, GNB3, FLNC, TG, SLFNL1, ANKMY1, HEY2, HES3, TSPYL5, N4BP3, NPTX1, ATP6V1C2, ZNF274, SERPINF1, MMP23B, RELN, MYL9, ALDH1B1, WLS, DSG2, PIK3CB, NEXMIF, STARD4, GOLM1, CTXN1, ADCY4, SPSB4, IL6R, CDH13, SMPDL3A, VEGFA, ANKRD1, FOXG1, DAW1, BRINP1, ABLIM3, PTGFR, TLL1, JAZF1, HSPA4L, CDYL2, MMP11, EPDR1, NKX2-5, KDELR3, IKZF1, IPMK, KLHL29, ASB8, FHIP1A, PCMTD2, KCTD16, PLP1, STAG3, RCAN3, TRIM26, MYO16, ZNF134, SH3BP4, CAMKV, CDAN1, ARHGAP24, CD40, SLITRK2, FAM107A, PARVA, CEP152, BCAP29, RBPMS2, KLF9, POU6F2, FAM78A, COL1A1, CGNL1, KRT18, KLHDC8A, PFKFB4, SYT6, BMAL2, CKAP4, STMN2, NUAK2, GDPD5, ZFHX4, MMP14, FZD9, FST, ABCA7, SLC35F2, CELSR1, GCNT4, MASP1, MMP15, RRAGD, RHOC, CORO2A, DAGLA, HES5, FOLR1, GADD45B, ASCL1, ARR3, FAM131B, SRL, RUBCNL, DUSP3, NRTN, ZNF304, MAGI1, IFNAR1, OPLAH, TMEM38A, NGEF, SPRED2, MFSD12, PHF21B, SEMA3B, PRKCG, CFAP251, SCN1A, EIF4E3, GPX3, TTYH1, NOVA1, MBOAT2, ST14, PODXL2, DIRAS2, TARS3, CD47, MAN1A2, CSRNP1, SEMA3C, ST8SIA3, VWA1, AMACR, SAMD5, TLN1, WNT6, KCNQ5, ACTN2, NOL4L, MYT1L, EPB41L4B, GCNT2, SACK1B, SYNPO2L, SYNE3, TMEM88, NTN4, LRP2, PFKFB3, PMEL, FSTL1, BCL9L, FABP4, TMEM54, DCX, PITPNC1, SMTNL2, HHIPL1, COL11A1, SOWAHB, KCNH8, ITGA5, NPEPL1, TRPA1, FGFRL1, RELB, ARMC6, PMAIP1, SLC25A29, PLCD1, NECTIN1, CETN3, PXK, PTPRF, NCAN, YWHAQ, ASPHD2, RBM19, ZNF567, ABHD4, FAM184A, SGPP2, SMURF1, FBLL1, MED21, AKAP5, POU4F1, OSBPL3, H1-3, FGFR2, ITPR3, REEP3, GUCY1B1, CEMIP2, ELOVL2, CTTNBP2, PRMT8, SH3GL3, NFIX, RARRES1, SLC39A1, VGF, PARVB, NMT2, CDH10, SLC6A4, SLC4A2, ZDHHC8, WWC1, PKP1, MECOM, KIAA1217, MLC1, SHISA8, PLEKHG2, SPTSSA, NLRP6, C1R, NLN, MTUS2, SORBS1, PDZRN3, MSX2, NETO1, SPATA6L, MSC, PEDS1, ATG10, AK1, SERTAD4, GPC1, NID2, ALDH3B1, CA5B, RTN4RL1, NES, RET, CRLF3, NUMBL, FAM167A, F3, P3H1, CCNE2, FMN1, CLXN, FSCN2, FABP7, SFRP2, SMARCA2, MYCL, SNN, DMRT1, SPAG6, MMP17, DHX58, PRKCE, PTGES, VSIG10, VCL, RAB31, CAD, ITGB1, FSTL3, EPB41L5, TAX1BP3, MYO10, ITPR2, PCNX2, SAPCD1, EDNRB, PIEZO1, GALK2, DIPK1A, TNRC18, PNPLA3, ATCAY, AIF1L, RADIL, KCNJ2, GNAI2, HTR1D, NR2F6, BOC, GYG2, EMID1, IL12A, CPPED1, SCMH1, RHBDF1, STUM, B4GALNT4, CAMK2N1, PRICKLE2, SORBS2, IMPA2, P3H2, TAPBP, PSCA, ZNF835, NR6A1, MAGEL2, CXCL14, PRR5, DZIP1L, ANXA2, CRB2, MET, AMOTL2, FAT3, CACNG7, RUNDC3A, MEGF11, GPX6, BCL11A, LRRN3, ORAI2, PFKP, DISP2, SAMD4A, SLIT2, PROCR, LIX1, COL14A1, THY1, ANG, NUDT14, AK7, ITGB4, DDIT3, P2RY2, ERBB4, PPARGC1A, HOXD9, NMU, PPIC, INPP5A, ADAM15, CD44, SIX1, DPP10, PLIN3, DNAJB2, ZNF649, TCFL5, BCAR1, CD74, TAPBPL, DSP, SPRY1, SVIL, SLC35D3, AFAP1L2, CCDC3, TRNP1, SLC49A3, DLGAP2, TENT5C, RNASEH2B, ARHGEF17, ACTA2, B4GALT6, MERTK, KIAA1549L, MSX1, NAV3, EBF4, VWA2, WIF1, RGS20, GJB5, HAP1, FZD4, RHOBTB2, MMP19, SMYD2, SLC3A2, TFAP2D, ZNF470, IFI44L, RNF43, PXYLP1, MGST1, STAMBPL1, FBXO45, JPH4, PTPRN, BMP2, EXOC6B, JAM3, FLNB, TMEM125, FBLN1, PARP6, CLGN, LAMA5, SVEP1, BNIP3, ZNF667, PTPN14, IL18, PPP1R14A, ACSL4, CBR3, SHKBP1, IGFBPL1, EHHADH, KCNMB4, ETV7, HEXB, PITPNM3, SAMD14, CAPS2, VIPR1, KCNK13, GLIS3, DAAM2, ZNF333, REC114, FRRS1, MAP3K21, TTC21A, DNAJC6, ZNF572, SHFL, CELF5, GALNT13, GLI1, KLF8, ARPC1B, EPPK1, MMP2, ITGA6, ISLR2, PGAP2, TBC1D8B, PPP1R17, BLVRB, PTPRT, ADAMTS10, ZSCAN10, TFAP2C, ARRB1, PRRX2, GRHL3, ANKRD6, MATN2, MPPE1, PKIG, PCSK1, ADAMTS15, MOGAT1, GJB6, SLC8A3, PI4KA, SLC39A5, CASP7

Column: 13287_2020_1983_MOESM4_ESM.xlsx-Sheet1-Target_gene
Caption: with the Light Cycler® 480 Instrument (Roche) using the 2× RealStar Power SYBR Mixture (A**3**)  Additional file 4: Table S3. Primers for qRT-PCR and RT-PCR
Genes (21): ZIC3, CDH1, IL7, NODAL, BCL3, DPPA3, OTX2, SALL2, PRDM14, KLF5, NANOG, IRF1, KLF17, NR5A2, ESRRB, SALL4, DNMT3B, LIN28A, EPCAM, TBX3, STAT3

Column: 13287_2020_1983_MOESM6_ESM.xlsx-Sheet1-geneId
Caption: subcellular localization of IRF-1 was observed to be in the nucleus in DOX-hLIF-2i (Fig. **5**)  Additional file 6: Table S5. Target sites and genes associated with peaks from ChIP-Seq
Genes (355): DOCK9, STAT3, STAC2, ATG16L1, NFIB, TFAP4, GNAI3, INPP5D, PSMF1, MYT1L, SCML4, MORC3, ITGA10, TSGA10, PSME1, JUNB, MDK, MTRES1, PSMB9, APP, SYNJ2BP, EOGT, NKAIN3, TNRC6C, SLC35D4, PSME2, OSR1, OGFR, PLEKHH1, CCNY, HERC6, DPYSL3, KDM8, PIP5K1B, CCDC142, PPP1R18, CEP152, PPP6R3, RBFOX2, PTPRG, PARP11, SH3GLB1, CMTR1, SEPTIN7, PSMB10, NMT1, ZBTB22, UBQLN2, PML, RPS6KA5, SASH1, SLCO5A1, EBF3, TRIM39, AFF1, KIF20B, SGO1, SIM2, PSMA1, UBE2L6, TNFSF13B, HERC5, GLIS3, PSMA4, PTPRB, AKAP7, EML1, PLSCR3, PAPOLA, NPR3, PARP14, TLE1, RIGI, RBMS1, ASAP2, IRF7, HIVEP2, EDEM3, CDC42SE2, LRRC4C, SLC18B1, C1orf21, GBP2, CDKN2A, ZC3H4, GATAD2B, SPAG6, DRC2, AASS, MAD2L2, PAX6, TXLNG, PGAP2, CORO1A, MYCT1, FAM133B, ENTREP2, CUL2, MRAP2, ZNF217, KIAA0319L, CDK5R1, NR3C2, SBNO2, FRZB, ZHX2, ZNF710, ZBTB20, CEBPG, YWHAQ, INHBA, VRK1, UBA7, SCFD2, IFI44L, SMARCA2, LRRC8B, FOXC1, POU4F3, GNA14, GABRB3, RAB11FIP4, IL2RA, CUL4A, ATL2, MOV10, DISP1, EDN1, IL12A, ARMC9, LMTK2, CASP7, NEUROG1, TGIF1, PTPRZ1, ACBD6, SYPL2, WDR89, STX11, SCARB2, MARK1, SELENOP, CBFA2T3, PDIA3, LAT2, CFAP300, IL10, EMP3, SESN2, FANCI, PLEC, XRN1, GMDS, CDK13, RCOR1, BNC2, KIAA0040, LSAMP, CYCS, F11, PAN3, PTPRT, TAPBPL, RANBP2, IFI35, ZNF658, DOT1L, ATXN7L3, NCAM1, CAPN15, PSMA3, EEIG1, AP4S1, CD274, SEC63, AOAH, PPFIBP1, CCDC12, SOCS1, XPO6, ATAD1, CREB5, PSAP, ERAP2, PRNP, USP6NL, IRF2, SGMS1, GSDMD, KIF18A, MCUB, TFAP2A, NOL4L, ZFHX3, ERAP1, DGKH, MUC13, HAPSTR1, ATXN1, TLR3, SDF2, MGAT5, HIVEP1, ETV6, BFAR, TRIP13, SLC25A25, ATRNL1, IFI44, PDXK, IRF1, SALL3, PPP1R3E, TAL1, VCPIP1, PSPC1, RNF38, THRB, LRRC74A, WSB2, DIDO1, MCL1, CCR2, ANKS1B, RBCK1, GHR, ARL8B, DUSP14, E2F2, WIPI2, FAM50B, HAO2, AK4, WARS1, ANK1, STAT1, YARS2, MIXL1, SAMD9, OR2B6, THOC7, FAM110C, PLEKHA7, SPIN1, MKX, FOXS1, ZNF639, RNF152, ILRUN, PCGF5, HNRNPH3, FBH1, GAR1, DTX3L, C7orf25, CEP41, NMI, CCDC85A, NUP214, SV2B, RBPJ, EN1, HNF4G, CDH18, PDZRN4, CMIP, TRANK1, SHFL, ADAMTS6, FAM13A, ETV5, UBD, DRAM1, GNB4, CIMIP6, SLC25A22, MGST3, RHBDD1, EIF2AK2, LTBR, NEDD4L, OR4B1, CRYBG1, CFLAR, RNF19B, SNX32, CHST9, TRIM21, ASXL1, LYPD1, LPCAT1, B3GLCT, SEC14L1, ARHGAP29, FOXF1, CD38, REEP5, UBE2B, SOX13, NKX3-1, RCAN1, EPC1, SLC26A11, PMAIP1, SLC25A47, PSMB8, EYA2, RSRC1, RUNX2, GALC, IL7, POU3F3, NCF2, SLFN11, NBN, MAX, NAV3, NLRC5, TRIM26, TBX18, SVIL, PARP12, ISG15, CITED2, PGAM5, DCTD, CD70, CYB5B, SEL1L, KGD4, ST7, DTNBP1, CCND1, GXYLT1, AUTS2, TMEM69, FLVCR2, ZNFX1, OTUD1, ETV7, ZFHX4, ABCE1, EIF4E3, KIF26A, C4BPA, TRIM27, PSMB2, APOBEC3B, TMBIM6, ENO1, TCF19, CCDC180, CUL5, USP18, TNFRSF1B
